Paper: PMC9164068
Source: Rummagene, which extracts columns of genes from supplementary tables. Genes are given as human symbols even where the study used another organism, and not in the table's order.

Column: cimb-44-00142.nxml--Official_Gene_Symbol
Caption: luteolin compared with the control cells. These 41 differentially regulated genes are listed in **Table 1**  Genes with significant changes in luteolin-treated MCF-7 and MDA-MB-231 cellsENST00000438070TMEM59LLnc-CHID1-1VPREB3Lnc-PPP1R32-1FCGBPA_33_P3223860ENST00000426023A_19_P00803499GPNMBRAB5CCOL12A1LINC01116PID1PPP3R1OXTRINCENPSERPINA1HLA-DPB1FAM155AHMOX1HLA-DRAAPOL6LMNB1APH1AMIR503HGSNORA79ARHGEF9UBE2E1SNORA12ERFAPPSLC39A7DLSTCCDC71AP2B1ATF6BRNF121A_33_P3241184AKT2TAF15
Genes (30): AKT2 AP2B1 APH1A APOL6 APP ARHGEF9 ATF6B CCDC71 COL12A1 DLST ERF FCGBP GPNMB HLA-DPB1 HLA-DRA HMOX1 INCENP LMNB1 NALF1 OXTR PID1 PPP3R1 RAB5C RNF121 SERPINA1 SLC39A7 TAF15 TMEM59L UBE2E1 VPREB3
